Gene lists read by software from the paper's tables and supplementary files (Rummagene). Names were converted to human gene symbols, whatever the organism studied; row order is not kept.

Genes (7): CCL17 CCL18 CCL2 CXCL8 IL10 IL6 MMP9
Column: oncotarget-07-65441.nxml--Gene
Caption: performed in a volume of 25 μL in triplicate. Primers for ObRb, ObRt, CCL2, CCL**1**  Primer sequence for qRT-PCR analysis of cytokines from M2 macrophagesObRbObRtCCL2CCL18CCL17IL8TNFαIL6IL10MMP9TGF-β1β-actin

Paper: PMC5323167
